Paper: PMC6172052
Gene lists read by software from the paper's tables and supplementary files (Rummagene). Names were converted to human gene symbols, whatever the organism studied; row order is not kept.

Column: CAS-109-3149-s009.xlsx-table-Table_S1; CAS-109-3149-s009.xlsx-table-Unnamed_6
Caption: kinase‐related genes was comprehensively compared (Figure 4A). The raw data are shown in Table **S1**  Click here for additional data file
Genes (623): AAK1, ABL1, ABL2, ACTR2, ACVR1, ACVR1B, ACVR1C, ACVR2A, ACVR2B, ACVRL1, ADCK1, ADCK5, AGER, AGK, AKT1, AKT2, AKT3, ALK, ALPK1, ALPK2, ALPK3, AMHR2, ANKK1, APC, ARAF, ATM, ATR, AURKA, AURKB, AURKC, AXL, BCDIN3D, BCKDK, BLK, BMP2K, BMPR1A, BMPR1B, BMPR2, BMS1, BMX, BRAF, BRCA1, BRCA2, BRD2, BRD3, BRD4, BRDT, BRSK1, BRSK2, BTK, BUB1, BUB1B, CAMK1, CAMK1D, CAMK1G, CAMK2A, CAMK2B, CAMK2D, CAMK2G, CAMK4, CAMKK1, CAMKK2, CAMKV, CASK, CCND1, CCND2, CCND3, CCNE1, CDC42BPA, CDC42BPB, CDC42BPG, CDC6, CDC7, CDH1, CDK1, CDK10, CDK11A, CDK11B, CDK12, CDK13, CDK14, CDK15, CDK16, CDK17, CDK18, CDK19, CDK2, CDK20, CDK3, CDK4, CDK5, CDK6, CDK7, CDK8, CDK9, CDKL1, CDKL2, CDKL3, CDKL4, CDKL5, CDKN2A, CDKN2B, CERK, CHD3, CHD4, CHEK1, CHEK2, CHUK, CILK1, CIT, CLK1, CLK2, CLK3, CLK4, CNKSR2, COL1A1, COQ8A, COQ8B, CSF1R, CSK, CSNK1A1, CSNK1A1L, CSNK1D, CSNK1E, CSNK1G1, CSNK1G2, CSNK1G3, CSNK2A1, CSNK2A2, CTNNB1, DAPK1, DAPK2, DAPK3, DCLK1, DCLK2, DCLK3, DDOST, DDR1, DDR2, DGKA, DGKB, DGKD, DGKE, DGKG, DGKH, DGKI, DGKQ, DGKZ, DMPK, DSTYK, DYRK1A, DYRK1B, DYRK2, DYRK3, DYRK4, EAF1, EEF2K, EGFR, EIF2AK1, EIF2AK2, EIF2AK3, EIF2AK4, EPHA1, EPHA10, EPHA2, EPHA3, EPHA4, EPHA5, EPHA6, EPHA7, EPHA8, EPHB1, EPHB2, EPHB3, EPHB4, EPHB6, ERBB2, ERBB3, ERBB4, ERN1, ERN2, ESR1, ESR2, FASTK, FBXW7, FER, FES, FGFR1, FGFR2, FGFR3, FGFR4, FGR, FLT1, FLT3, FLT4, FRK, FYN, GAB1, GAK, GAL3ST4, GATA3, GATAD1, GCK, GRK1, GRK2, GRK3, GRK4, GRK5, GRK6, GRK7, GSK3A, GSK3B, GSTM3, GUCY2C, GUCY2D, GUCY2F, HASPIN, HAUS3, HCK, HIPK1, HIPK2, HIPK3, HIPK4, HNMT, HRAS, HSPB8, HUNK, IDH1, IDH2, IGF1R, IKBKB, IKBKE, ILK, INPP4A, INSR, INSRR, IP6K1, IP6K2, IP6K3, IPMK, IPPK, IRAK1, IRAK2, IRAK3, IRAK4, IRS2, IRS4, ITK, ITPK1, ITPKA, ITPKB, ITPKC, JAK1, JAK2, JAK3, KALRN, KDR, KIT, KLHL4, KRAS, KSR1, KSR2, LATS1, LATS2, LCK, LIMK1, LIMK2, LMTK1, LMTK2, LMTK3, LRRK1, LRRK2, LTK, LYN, MAK, MAP2K1, MAP2K2, MAP2K3, MAP2K4, MAP2K5, MAP2K6, MAP2K7, MAP3K1, MAP3K10, MAP3K11, MAP3K12, MAP3K13, MAP3K14, MAP3K15, MAP3K2, MAP3K20, MAP3K21, MAP3K3, MAP3K4, MAP3K5, MAP3K6, MAP3K7, MAP3K8, MAP3K9, MAP4K1, MAP4K2, MAP4K3, MAP4K4, MAP4K5, MAPK1, MAPK10, MAPK11, MAPK12, MAPK13, MAPK14, MAPK15, MAPK3, MAPK4, MAPK6, MAPK7, MAPK8, MAPK9, MAPKAPK2, MAPKAPK3, MAPKAPK5, MARK1, MARK2, MARK3, MARK4, MAST1, MAST2, MAST3, MAST4, MASTL, MATK, MELK, MERTK, MET, MIDEAS, MINK1, MKNK1, MKNK2, MLH1, MLKL, MOS, MST1R, MTOR, MUSK, MYC, MYLK, MYLK2, MYLK3, MYLK4, MYO3A, MYO3B, NEK1, NEK10, NEK11, NEK2, NEK3, NEK4, NEK5, NEK6, NEK7, NEK8, NEK9, NF1, NF2, NFKB1, NFKBIA, NFKBIE, NLK, NPR1, NPR2, NRAS, NRBP1, NRBP2, NRK, NTRK1, NTRK2, NTRK3, NUAK1, NUAK2, OBSCN, OXSR1, PAK1, PAK2, PAK3, PAK4, PAK5, PAK6, PALB2, PARP14, PASK, PBK, PDGFRA, PDGFRB, PDIK1L, PDK1, PDK2, PDK3, PDK4, PDPK1, PEAK1, PHKG1, PHKG2, PI4K2B, PI4KA, PI4KB, PIK3C2A, PIK3C2B, PIK3C2G, PIK3C3, PIK3CA, PIK3CB, PIK3CD, PIK3CG, PIK3R1, PIK3R3, PIK3R4, PIK3R5, PIK3R6, PIKFYVE, PIM1, PIM2, PIM3, PINK1, PIP4K2A, PIP4K2B, PIP4K2C, PIP5K1A, PIP5K1B, PIP5K1C, PIP5KL1, PKDCC, PKLR, PKMYT1, PKN1, PKN2, PKN3, PLK1, PLK2, PLK3, PLK4, PNCK, POMK, PPP1R14B, PRAG1, PRKAA1, PRKAA2, PRKACA, PRKACB, PRKACG, PRKCA, PRKCB, PRKCD, PRKCE, PRKCG, PRKCH, PRKCI, PRKCQ, PRKCZ, PRKD1, PRKD2, PRKD3, PRKDC, PRKG1, PRKG2, PRKX, PRP4K, PSKH1, PSKH2, PSMD4, PTEN, PTK2, PTK2B, PTK6, PTK7, PXK, RAB3B, RAC1, RAF1, RB1, RBM47, RELCH, RET, RHEB, RIOK1, RIOK2, RIOK3, RIPK1, RIPK2, RIPK3, RIPK4, RNASEL, RNF220, ROCK1, ROCK2, ROR1, ROR2, ROS1, RPS6KA1, RPS6KA2, RPS6KA3, RPS6KA4, RPS6KA5, RPS6KA6, RPS6KB1, RPS6KB2, RPS6KC1, RPS6KL1, RYK, SBK1, SBK2, SCYL1, SCYL2, SCYL3, SGK1, SGK2, SGK3, SH3BP2, SIK1, SIK2, SIK3, SLK, SMG1, SNRK, SNX4, SP1, SPEG, SPHK1, SPHK2, SRC, SRM, SRMS, SRPK1, SRPK2, SRPK3, STK10, STK11, STK16, STK17A, STK17B, STK24, STK25, STK26, STK3, STK31, STK32A, STK32B, STK32C, STK33, STK35, STK36, STK38, STK38L, STK39, STK4, STK40, STKLD1, STRADA, STRADB, STYK1, SYK, TAF1, TAF1L, TAOK1, TAOK2, TAOK3, TBCK, TBK1, TEC, TEK, TERT, TESK1, TESK2, TEX14, TGFBR1, TGFBR2, TIE1, TLK1, TLK2, TNIK, TNK1, TNK2, TNNI3K, TP53, TP53RK, TRIB1, TRIB2, TRIB3, TRIM24, TRIM28, TRIM33, TRIO, TRPM6, TRPM7, TRRAP, TSSK1B, TSSK3, TSSK4, TSSK6, TTBK1, TTBK2, TTK, TTN, TXK, TYK2, TYRO3, UHMK1, ULK1, ULK2, ULK3, ULK4, USP28, VRK1, VRK2, VRK3, WEE1, WEE2, WHR1, WNK1, WNK2, WNK3, WNK4, YES1, ZAP70, ZNF276

Column: CAS-109-3149-s009.xlsx-table-Unnamed_5
Caption: kinase‐related genes was comprehensively compared (Figure 4A). The raw data are shown in Table **S1**  Click here for additional data file
Genes (614): AAK1, ABL1, ABL2, ACTR2, ACVR1, ACVR1B, ACVR1C, ACVR2A, ACVR2B, ACVRL1, ADCK1, ADCK5, AGK, AKT1, AKT2, AKT3, ALK, ALPK1, ALPK2, ALPK3, AMHR2, ANKK1, APC, ARAF, ATM, ATR, AURKA, AURKB, AURKC, AXL, BCDIN3D, BCKDK, BLK, BMP2K, BMPR1A, BMPR1B, BMPR2, BMS1, BMX, BRAF, BRCA1, BRCA2, BRD2, BRD3, BRD4, BRDT, BRSK1, BRSK2, BTK, BUB1, BUB1B, CAMK1, CAMK1D, CAMK1G, CAMK2A, CAMK2B, CAMK2D, CAMK2G, CAMK4, CAMKK1, CAMKK2, CAMKV, CASK, CCND1, CCND2, CCND3, CCNE1, CDC42BPA, CDC42BPB, CDC42BPG, CDC6, CDC7, CDH1, CDK1, CDK10, CDK11A, CDK11B, CDK12, CDK13, CDK14, CDK15, CDK16, CDK17, CDK18, CDK19, CDK2, CDK20, CDK3, CDK4, CDK5, CDK6, CDK7, CDK8, CDK9, CDKL1, CDKL2, CDKL3, CDKL4, CDKL5, CDKN2A, CDKN2B, CERK, CHD3, CHEK1, CHEK2, CHUK, CILK1, CIT, CLK1, CLK2, CLK3, CLK4, CNKSR2, COL1A1, COQ8B, CSF1R, CSK, CSNK1A1, CSNK1A1L, CSNK1D, CSNK1E, CSNK1G1, CSNK1G2, CSNK1G3, CSNK2A1, CSNK2A2, CTNNB1, DAPK1, DAPK2, DAPK3, DCLK1, DCLK2, DCLK3, DDOST, DDR1, DDR2, DGKA, DGKB, DGKD, DGKE, DGKG, DGKH, DGKI, DGKQ, DGKZ, DMPK, DSTYK, DYRK1A, DYRK1B, DYRK2, DYRK3, DYRK4, EAF1, EEF2K, EGFR, EIF2AK1, EIF2AK2, EIF2AK3, EIF2AK4, EPHA1, EPHA10, EPHA2, EPHA3, EPHA4, EPHA5, EPHA6, EPHA7, EPHA8, EPHB1, EPHB2, EPHB3, EPHB4, EPHB6, ERBB2, ERBB3, ERBB4, ERN1, ERN2, ESR1, ESR2, FASTK, FBXW7, FER, FES, FGFR1, FGFR2, FGFR3, FGFR4, FGR, FLT1, FLT3, FLT4, FRK, FYN, GAB1, GAK, GAL3ST4, GATA3, GATAD1, GCK, GRK1, GRK2, GRK3, GRK4, GRK5, GRK6, GRK7, GSK3A, GSK3B, GSTM3, GUCY2C, GUCY2D, GUCY2F, HASPIN, HAUS3, HCK, HIPK1, HIPK2, HIPK3, HIPK4, HNMT, HRAS, HSPB8, HUNK, IDH1, IDH2, IGF1R, IKBKB, IKBKE, ILK, INPP4A, INSR, INSRR, IP6K1, IP6K2, IP6K3, IPMK, IPPK, IRAK1, IRAK2, IRAK3, IRAK4, IRS2, IRS4, ITK, ITPK1, ITPKA, ITPKB, ITPKC, JAK1, JAK2, JAK3, KALRN, KDR, KIT, KLHL4, KRAS, KSR1, KSR2, LATS1, LATS2, LCK, LIMK1, LIMK2, LMTK1, LMTK2, LMTK3, LRRK1, LRRK2, LTK, LYN, MAK, MAP2K1, MAP2K2, MAP2K3, MAP2K4, MAP2K5, MAP2K6, MAP2K7, MAP3K1, MAP3K10, MAP3K11, MAP3K12, MAP3K13, MAP3K14, MAP3K15, MAP3K2, MAP3K3, MAP3K4, MAP3K5, MAP3K6, MAP3K7, MAP3K8, MAP3K9, MAP4K1, MAP4K2, MAP4K3, MAP4K4, MAP4K5, MAPK1, MAPK10, MAPK11, MAPK12, MAPK13, MAPK14, MAPK15, MAPK3, MAPK4, MAPK6, MAPK7, MAPK8, MAPK9, MAPKAPK2, MAPKAPK3, MAPKAPK5, MARK1, MARK2, MARK3, MARK4, MAST1, MAST2, MAST3, MAST4, MASTL, MATK, MELK, MERTK, MET, MINK1, MKNK1, MKNK2, MLH1, MLKL, MOS, MST1R, MTOR, MUSK, MYC, MYLK, MYLK2, MYLK3, MYLK4, MYO3A, MYO3B, NEK1, NEK10, NEK11, NEK2, NEK3, NEK4, NEK5, NEK6, NEK7, NEK8, NEK9, NF1, NF2, NFKB1, NFKBIA, NFKBIE, NLK, NPR1, NPR2, NRAS, NRBP1, NRBP2, NRK, NTRK1, NTRK2, NTRK3, NUAK1, NUAK2, OBSCN, OXSR1, PAK1, PAK2, PAK3, PAK4, PAK5, PAK6, PALB2, PARP14, PASK, PBK, PDGFRA, PDGFRB, PDIK1L, PDK1, PDK2, PDK3, PDK4, PDPK1, PHKG1, PHKG2, PI4K2B, PI4KA, PI4KB, PIK3C2A, PIK3C2B, PIK3C2G, PIK3C3, PIK3CA, PIK3CB, PIK3CD, PIK3CG, PIK3R1, PIK3R3, PIK3R4, PIK3R5, PIK3R6, PIKFYVE, PIM1, PIM2, PIM3, PINK1, PIP4K2A, PIP4K2B, PIP4K2C, PIP5K1A, PIP5K1B, PIP5K1C, PIP5KL1, PKDCC, PKLR, PKMYT1, PKN1, PKN2, PKN3, PLK1, PLK2, PLK3, PLK4, PNCK, PRAG1, PRKAA1, PRKAA2, PRKACA, PRKACB, PRKACG, PRKCA, PRKCB, PRKCD, PRKCE, PRKCG, PRKCH, PRKCI, PRKCQ, PRKCZ, PRKD1, PRKD2, PRKD3, PRKDC, PRKG1, PRKG2, PRKX, PRP4K, PSKH1, PSKH2, PSMD4, PTEN, PTK2, PTK2B, PTK6, PTK7, PXK, RAB3B, RAC1, RAF1, RB1, RBM47, RELCH, RET, RHEB, RIOK1, RIOK2, RIOK3, RIPK1, RIPK2, RIPK3, RIPK4, RNASEL, RNF220, ROCK1, ROCK2, ROR1, ROR2, ROS1, RPS6KA1, RPS6KA2, RPS6KA3, RPS6KA4, RPS6KA5, RPS6KA6, RPS6KB1, RPS6KB2, RPS6KC1, RPS6KL1, RYK, SBK1, SBK2, SCYL1, SCYL2, SCYL3, SGK1, SGK2, SGK3, SH3BP2, SIK1, SIK2, SIK3, SLK, SMG1, SNRK, SNX4, SP1, SPEG, SPHK1, SPHK2, SRC, SRM, SRMS, SRPK1, SRPK2, SRPK3, STK10, STK11, STK16, STK17A, STK17B, STK24, STK25, STK26, STK3, STK31, STK32A, STK32B, STK32C, STK33, STK35, STK36, STK38, STK38L, STK39, STK4, STK40, STKLD1, STRADA, STRADB, STYK1, SYK, TAF1, TAF1L, TAOK1, TAOK2, TAOK3, TBCK, TBK1, TEC, TEK, TERT, TESK1, TESK2, TEX14, TGFBR1, TGFBR2, TIE1, TLK1, TLK2, TNIK, TNK1, TNK2, TNNI3K, TP53, TP53RK, TRIB1, TRIB2, TRIB3, TRIM24, TRIM28, TRIM33, TRIO, TRPM6, TRPM7, TRRAP, TSSK1B, TSSK3, TSSK4, TSSK6, TTBK1, TTBK2, TTK, TTN, TXK, TYK2, TYRO3, UHMK1, ULK1, ULK2, ULK3, ULK4, USP28, VRK1, VRK2, VRK3, WEE1, WEE2, WHR1, WNK1, WNK2, WNK3, WNK4, YES1, ZAP70, ZNF276
